Paper: PMC5297193
Gene lists read by software from the paper's tables and supplementary files (Rummagene). Names were converted to human gene symbols, whatever the organism studied; row order is not kept.

Column: 12944_2017_Article_428.nxml--Gene_Name
Caption: 0.5 °C, each for 5 s. Primers used for amplification are listed in Table **2**  List of primer sets for quantitative PCR by the SYBR systemap2ACOX1ADRPATGLβ-actinaCD36CGI-58CPT1αDGAT1FASHSLLPLMGLPerilipinPPARαPPARγSREBP1
Genes (9): ACOX1, CD36, DGAT1, FAS, LIPE, LPL, PLIN2, PNPLA2, SREBF1
